Paper: PMC9046762
Source: Rummagene, which extracts columns of genes from supplementary tables. Genes are given as human symbols even where the study used another organism, and not in the table's order.

Column: EVA-15-706.nxml--mRNA_interaction
Caption: Regarding the marbling trait, 37 novels differentially expressed lincRNAs were found (Table **4**)  Novel long intergenic noncoding RNA differentially expressed in Longissimus thoracis muscle of Nellore cattle divergent for marbling traitmRNA interaction cFAM199XCHP1MICAL3MORC3AKAP12ST3GAL6LPLOSMRSP2ITGB1BDH1SLC25A33ENSBTAT00000072011.1REV3LDDIT4LMLYCDSNAPINIRF2BPLMYH7EIF4ELACC1CD34SSC4DMKNK2MS4A10
Genes (12): ABCC1 CCDC13 DIPK2A GADL1 ITGAL KRAS MASP1 MAU2 PICK1 PSMD6 RANBP3 SLC49A3

Column: EVA-15-706.nxml--Unnamed_5
Genes (24): AKAP12 BDH1 CD34 CHP1 DDIT4L EIF4E FAM199X IRF2BPL ITGB1 LACC1 LPL MICAL3 MKNK2 MLYCD MORC3 MS4A10 MYH7 OSMR REV3L SLC25A33 SNAPIN SP2 SSC4D ST3GAL6
